Paper: PMC6078571
Source: Rummagene, which extracts columns of genes from supplementary tables. Genes are given as human symbols even where the study used another organism, and not in the table's order.

Column: asm-1-10.nxml--Genotype; asm-1-10.nxml--HCV_genotype
Caption: among males 68.9% vs. 31.1% for G3 and 71.9% vs. 28.1% for mixed (P=.0002, **Table 3**)  Genotype and gender distribution among 1013 Saudi patientsMaleG1G2G3G4G5G6Mixed
Genes (5): BAG6, C6orf47, CLIC1, GPANK1, PRB3
